Paper: PMC13654941 (part 1 of 3)
Gene lists read by software from the paper's tables and supplementary files (Rummagene). Names were converted to human gene symbols, whatever the organism studied; row order is not kept.

Column: 42003_2026_10540_MOESM3_ESM.xlsx-Supplementary_Data_3-Unnamed_4
Genes (2024): A2ML1, ABAT, ABCA12, ABCA13, ABCA4, ABCB1, ABCC1, ABCC11, ABCC12, ABHD6, ABL1, ABLIM1, ABLIM2, ABTB3, ACAP2, ACKR2, ACKR3, ACOT7, ACP3, ACSBG2, ACSM5, ACTBL2, ACTG2, ACTL8, ACTN1, ACTN2, ACTR2, ACTR6, ACVR1, ACVR1C, ACYP1, ADA, ADAM12, ADAM30, ADAM8, ADAMTS16, ADAMTS17, ADAMTS18, ADAMTS6, ADAMTSL1, ADAP2, ADARB2, ADCK2, ADCY2, ADCY3, ADCY8, ADGRB3, ADGRD1, ADGRE1, ADGRF5, ADGRL2, ADGRL3, ADIG, AEBP2, AEN, AFAP1L2, AFF3, AGAP1, AGBL1, AGGF1, AGMO, AGPAT4, AGR3, AHNAK, AHSA1, AK5, AKNAD1, ALDH7A1, ALG12, ALK, ALMS1, ALPK2, AMOTL1, AMZ1, ANAPC5, ANGPTL7, ANK2, ANK3, ANKFN1, ANKRD10, ANKRD18B, ANKRD30A, ANKRD35, ANKRD37, ANKRD44, ANKRD55, ANKS1B, ANO1, ANO10, ANO2, ANO3, ANO8, ANPEP, ANTXR1, ANXA3, AOPEP, AP4S1, APBA2, APBB1IP, APLF, APLP1, APLP2, APOBEC4, APOL3, APOLD1, APPL1, ARAP2, ARB2A, ARFGEF1, ARFGEF3, ARG1, ARHGAP10, ARHGAP15, ARHGAP20, ARHGAP22, ARHGAP24, ARHGAP28, ARHGAP31, ARHGAP42, ARHGEF10, ARHGEF10L, ARHGEF17, ARHGEF18, ARHGEF28, ARHGEF38, ARHGEF4, ARL15, ARL17B, ARMC2, ARPC5, ARRB2, ARSJ, ASAP1, ASAP2, ASB18, ASCC1, ASF1B, ASPM, ASPRV1, ASTN1, ASXL3, ATAD1, ATG3, ATG5, ATOSB, ATP10A, ATP11A, ATP13A4, ATP1B1, ATP1B2, ATP2A2, ATP2B4, ATP4A, ATP5IF1, ATP6V0A2, ATP6V0A4, ATP8A1, ATP8A2, ATP8B4, ATPSCKMT, ATRN, ATRNL1, AVEN, AVL9, AXDND1, B3GALT1, BABAM2, BACE2, BACH1, BANK1, BBOX1, BBX, BCAR1, BCAR3, BCAS3, BCAS4, BCAT1, BCL7A, BCL7C, BCR, BDH1, BEND4, BFSP2, BICC1, BIRC6, BLCAP, BLTP3B, BMP2K, BMPER, BMPR2, BNC2, BPHL, BPIFA2, BPIFB3, BPIFB4, BRAF, BRD1, BRF1, BRK1, BTBD8, BTC, BTLA, BTNL2, C10orf53, C10orf90, C12orf56, C12orf76, C16orf46, C16orf82, C17orf113, C17orf67, C19orf84, C1QL4, C1orf159, C1orf21, C1orf94, C2CD5, C2orf80, C3orf38, C3orf52, C3orf85, C4orf50, C5orf47, C6orf58, C8orf34, C8orf44-SGK3, C9orf50, C9orf78, CABP5, CACHD1, CACNA1C, CACNA1E, CACNA1H, CACNA1I, CACNA2D3, CACNG7, CADM2, CADPS, CADPS2, CALCOCO2, CALD1, CAMK2D, CAMK4, CAP2, CAPN13, CAPN14, CAPN2, CAPN3, CAPRIN1, CAPSL, CARD10, CARD16, CARMIL1, CASKIN2, CASP5, CATSPERT, CAV3, CBFB, CBR4, CCBE1, CCDC102B, CCDC138, CCDC150, CCDC169, CCDC169-SOHLH2, CCDC171, CCDC175, CCDC178, CCDC192, CCDC25, CCDC57, CCDC59, CCDC60, CCDC63, CCDC83, CCDC85C, CCDC88A, CCDC88C, CCDC9, CCDC91, CCL18, CCN3, CCNG2, CCNH, CCNY, CCNYL1, CCR1, CCR3, CCSER1, CCT5, CD226, CD247, CD300A, CD300LG, CD38, CD48, CD5, CD6, CD80, CD82, CDC14A, CDC14B, CDC50A, CDH1, CDH10, CDH12, CDH13, CDH18, CDH3, CDH4, CDH7, CDH9, CDHR2, CDHR5, CDIN1, CDK14, CDK5RAP2, CDK6, CDS2, CDYL, CDYL2, CELF2, CELSR1, CELSR2, CENPF, CENPP, CENPW, CEP112, CEP128, CEP290, CEP350, CEP57L1, CEP63, CER1, CERS3, CES5A, CFAP126, CFAP206, CFAP20DC, CFAP221, CFAP298-TCP10L, CFAP418, CFAP44, CFAP57, CFAP70, CFAP96, CFDP1, CFH, CFLAR, CGGBP1, CHCT1, CHD7, CHL1, CHMP4C, CHODL, CHRNA1, CHST11, CHST8, CHSY1, CILK1, CIMIP5, CIT, CLCNKB, CLDN11, CLDN14, CLDN20, CLEC4A, CLEC6A, CLECL1, CLIP4, CLNK, CLSTN1, CLSTN2, CLTC, CLVS1, CMTM7, CNBD1, CNIH3, CNIH4, CNKSR3, CNN1, CNR2, CNTN4, CNTN6, CNTNAP2, CNTNAP4, CNTNAP5, COBL, COG8, COL11A1, COL17A1, COL19A1, COL21A1, COL22A1, COL24A1, COL25A1, COL26A1, COL28A1, COL4A1, COL4A2, COL5A1, COL5A2, COL9A1, COLEC11, COPG1, COPS7B, CORO2B, CORO7, COX20, COX7A2, COX7B2, COXFA4L3, CPA6, CPE, CPED1, CPN2, CPNE2, CPNE4, CPQ, CPSF3, CPVL, CPXM2, CRACD, CRACR2A, CRBN, CREB1, CREG1, CREM, CRHR1, CRKL, CRMP1, CRTAC1, CRYL1, CSAD, CSDC2, CSGALNACT1, CSMD1, CSMD3, CSN3, CSNK1G1, CSPP1, CST3, CTDSPL, CTDSPL2, CTIF, CTNNA1, CTNNA3, CTNNBL1, CTNND2, CTSD, CTTNBP2, CTTNBP2NL, CUEDC1, CUL5, CXCL13, CYB5R4, CYBRD1, CYC1, CYFIP2, CYLC2, CYP19A1, CYP1B1, CYP20A1, CYP2A13, CYP2E1, CYP2U1, CYP39A1, CYP3A7, CYP3A7-CYP3A51P, CYP7B1, CYTIP, DAAM2, DAB1, DACH1, DAW1, DBF4, DBT, DCAF4L1, DCAF5, DCBLD1, DCC, DCDC2, DCLK2, DCN, DCPS, DDB1, DDX55, DDX60, DEF6, DEFB121, DEFB131B, DEFB132, DENND2A, DEPDC4, DEPTOR, DERA, DERL2, DET1, DGKB, DGKG, DGKI, DHRS4, DHX9, DIPK1A, DIPK2A, DKK2, DLG2, DLGAP1, DLGAP2, DMBT1, DMRT1, DMRTA2, DMTF1, DMTN, DMXL1, DNAH10, DNAH17, DNAH3, DNAH6, DNAH8, DNAH9, DNAJB11, DNAJC1, DNAJC5B, DNAJC8, DNER, DNM1L, DNM3, DOCK1, DOCK5, DOCK6, DOCK8, DOK5, DPH5, DPH6, DPP10, DPP4, DPP6, DPT, DPY19L4, DPYD, DPYSL2, DPYSL3, DPYSL5, DRAM1, DRGX, DSCAM, DSCAML1, DSCC1, DSG1, DST, DTNA, DTWD2, DTX1, DYNC1H1, DYNC1LI2, DYNLRB2, DYNLT5, E2F6, EBF1, ECHS1, EDAR, EDARADD, EDEM3, EDNRA, EEA1, EEF1AKMT1, EEIG2, EFNA1, EFNA5, EFNB2, EGFR, EGLN1, EHMT1, EIF1B, EIF2AK2, EIF2B1, EIF3B, EIF3D, EIF3F, ELAC2, ELAPOR1, ELAPOR2, ELAVL3, ELL2, ELMO1, ELMOD3, ELOVL4, ELSPBP1, EMCN, EML3, ENOX1, ENTREP2, EP400, EPB41L1, EPB41L3, EPB41L4A, EPCIP, EPHA10, EPHA3, EPHA6, EPHA8, EPHB3, EPHX2, EPHX4, EPPIN, EPRS1, EPS15, EPS8L3, ERBB4, ERC1, ERC2, ERG, ERO1B, ERP44, ESCO2, ESR1, ESRP1, ESRRG, ESYT2, ETFA, ETNPPL, ETV5, EVC2, EVI5, EXD2, EXOC2, EXOC4, EXOC5, EXOC6B, EYA2, EYS, FAF1, FAM114A1, FAM135B, FAM13B, FAM13C, FAM163A, FAM167A, FAM171A1, FAM184B, FAM186B, FAM24B, FAM3B, FAM81A, FANCA, FANCD2, FAP, FARP1, FARS2, FBN2, FBXL19, FBXL2, FBXO11, FBXO4, FCER2, FER, FER1L6, FERRY3, FFAR4, FGD4, FGF12, FGFR2, FGL1, FHIP1A, FHIT, FLNB, FMN1, FMN2, FMNL3, FNBP1, FNDC8, FOXI2, FOXP1, FRAS1, FREM2, FRK, FRMD5, FSTL4, FSTL5, FTO, FYCO1, FYN, FYTTD1, GABBR2, GABRG3, GADL1, GALC, GALNT14, GALNT17, GALNT5, GALNT7, GALNT9, GALNTL6, GANC, GAS2, GAS7, GATA6, GATB, GBP2, GCA, GCNT2, GCNT4, GDAP2, GET1, GFOD1, GFRA1, GFRA2, GFRAL, GGA3, GHR, GIMAP1-GIMAP5, GLB1, GLI3, GLIS1, GLIS3, GLP2R, GLRB, GLYATL2, GNAI1, GNAL, GNAT2, GNG12, GNG5, GNG7, GOLGA8A, GOSR2, GPA33, GPAA1, GPATCH2, GPC5, GPD1L, GPHN, GPM6A, GPN2, GPR135, GPR158, GPRC5C, GPX7, GRAMD1B, GRB2, GREB1, GREB1L, GRHL3, GRIA2, GRID1, GRID2, GRIK1, GRIK2, GRIK3, GRIK4, GRIN2A, GRIP1, GRK3, GRM1, GRM7, GRM8, GSR, GTF2A1L, GTF2F2, GTF2H3, GTF2IRD1, GTF2IRD2, GTF3C3, GTF3C5, GUCA1C, GUCY1A2, GUCY2C, GYS2, HABP4, HADH, HAP1, HAUS6, HAVCR1, HAVCR2, HBE1, HCRTR2, HCST, HDAC9, HDC, HEBP2, HECTD1, HECTD2, HECW1, HECW2, HEMGN, HERC1, HERC3, HGD, HGF, HIBADH, HIP1, HIPK2, HK1, HLA-DOA, HLA-DPA1, HLA-DPB1, HLCS, HMCN1, HMCN2, HMGB1, HNRNPA1L2, HOXA2, HPSE, HRH1, HS2ST1, HS3ST2, HS3ST3A1, HS3ST4, HSD11B2, HSD17B12, HSD3B7, HTD2, HTR1F, HVCN1, HYCC2, ICA1, ICE2, ICOS, IFFO2, IFIH1, IFNL1, IFT25, IFT27, IFT43, IFT52, IFT57, IFTAP, IGFL2, IGSF21, IGSF22, IKZF2, IKZF3, IL1RAP, IL22RA1, IL23A, IL36RN, IL37, IL7, IMMP2L, IMPG2, INPP4B, INPP5A, INPP5D, INSL6, INSR, INTS12, INTS6, INVS, IPMK, IQCJ-SCHIP1, IRAG1, IRAK2, ITGA11, ITGA7, ITGA8, ITGAM, ITGB8, ITK, ITPK1, ITPR1, ITPRID1, ITPRIPL2, ITSN2, JAKMIP2, JPH3, KANK1, KANSL1, KAT8, KAZN, KCNAB1, KCND2, KCNH3, KCNH5, KCNH7, KCNIP1, KCNIP4, KCNJ1, KCNJ15, KCNJ16, KCNJ6, KCNK13, KCNK18, KCNMB3, KCNN2, KCNQ5, KCNS3, KCNT1, KCNT2, KDM2A, KEL, KHDRBS3, KHNYN, KIAA1549, KIAA1958, KIF15, KIF16B, KIF26B, KIF3C, KIF5C, KIF6, KIR2DL1, KIRREL1, KIRREL3, KL, KLF12, KLHDC1, KLHDC2, KLHL1, KLHL10, KLHL11, KLHL14, KLHL2, KLHL6, KMT2A, KPNA7, KRABD1, KRT14, KRT15, KRT19, KRT31, KRT5, KRT78, KRT9, KRTAP4-2, KRTAP4-3, L3MBTL4, LAMA1, LAMA2, LAMA5, LAMB4, LAMC1, LAP3, LARGE1, LARS1, LARS2, LATS2, LCE3A, LCLAT1, LCORL, LDAH, LDLRAD3, LDLRAP1, LEF1, LEMD1, LEPR, LGALS8, LGI1, LHFPL3, LHX5, LILRB1, LILRB4, LIMCH1, LIMD1, LINC02210-CRHR1, LINGO1, LIPC, LIPG, LIPH, LIPI, LMCD1, LMNA, LMNTD1, LMO7, LMTK1, LNPK, LOC107986837, LOC112267897, LOC112267908, LOC124902806, LOC124902894, LOC124904792, LONP2, LPP, LRBA, LRCH1, LRFN1, LRFN2, LRGUK, LRIG2, LRIG3, LRMDA, LRP1B, LRP2, LRP2BP, LRRC15, LRRC20, LRRC37A3, LRRC42, LRRC4C, LRRC69, LRRC7, LRRC8C, LRRK1, LSAMP, LSM14B, LTBP1, LUZP1, LUZP2, LY96, LYPD6, LYPD8, LYRM4, LYST, LYZL1, MACROD1, MACROD2, MACROH2A1, MAFF, MAGI1, MAGI2, MAGOHB, MALRD1, MAN1A1, MAN1C1, MAN2B2, MANBA, MAP1S, MAP2, MAP2K2, MAP3K21, MAPK10, MAPT, MARCHF1, MARCHF3, MARCHF8, MARK2, MB21D2, MBOAT1, MCC, MCF2L2, MCM9, MCMDC2, MCPH1, MDGA2, MED13L, MED28, MEGF10, MEGF8, MEI1, MELK, MEOX2, METTL22, METTL25, MFHAS1, MFSD6L, MGAM, MGAM2, MGLL, MGST3, MIB1, MICAL3, MICU1, MIF4GD, MIP, MIPOL1, MITF, MKRN2, MKRN2OS, MLLT1, MLPH, MLYCD, MMADHC, MMP13, MMP26, MOB3B, MOBP, MORC1, MORC3, MPHOSPH8, MPP2, MPP7, MRAP2, MRGPRX3, MRPL30, MRPS2, MRPS6, MRPS9, MS4A6E, MSI2, MSR1, MTA2, MTARC2, MTCL2, MTFR1, MTHFD1L, MTHFD2L, MTOR, MTUS1, MTUS2, MUC2, MUC4, MUC5AC, MUCL1, MVP, MYBL1, MYDGF, MYH11, MYL12B, MYLK, MYLK3, MYO15B, MYO16, MYO18B, MYO1B, MYO1D, MYO1H, MYO3A, MYO3B, MYO5B, MYO9B, MYOCD, MYOF, MYOM1, MYOM2, MYOZ3, MYRFL, MYT1, MYT1L, MZT2A, NAA30, NAA40, NAALADL2, NAIF1, NASP, NAT10, NAV2, NAV3, NBPF15, NCALD, NCAM2, NCAPG2, NCF2, NCF4, NCK1, NCK2, NCKAP1, NCKAP1L, NCKAP5, NCOA7, NDC1, NDST3, NDUFAF6, NDUFB8, NEBL, NECAB2, NECTIN2, NEDD4L, NEDD9, NEGR1, NEK10, NELL1, NEMF, NETO1, NFASC, NFATC1, NGLY1, NID2, NIF3L1, NLE1, NLGN1, NLRP1, NLRP5, NMNAT2, NMS, NNT, NOBOX, NOD1, NOL10, NOSTRIN, NOTCH2, NOTCH3, NOX4, NOXRED1, NPAS3, NPFFR1, NPNT, NPR3, NR3C2, NRCAM, NRDC, NRG1, NRG3, NRXN1, NRXN3, NSG1, NSUN4, NT5M, NTM, NTN1, NTNG1, NTRK1, NTRK2, NTRK3, NTSR1, NUAK2, NUBPL, NUDCD3, NUMA1, NUP133, NUP85, NUP88, NXN, NXPH1, OAS1, OAS3, OBP2A, OCA2, OGDHL, OPCML, OPRM1, OR10AG1, OR11H7, OR14A16, OR1F1, OR1J2, OR2A2, OR2B11, OR2T12, OR2T27, OR2T33, OR2T35, OR2V2, OR3A1, OR3A2, OR4A16, OR51D1, OR51E2, OR56A1, OR56A4, OR5AS1, OR5B3, OR5D3, OR5F1, OR5I1, OR6C74, OR6J1, OR6V1, OR8H3, OR9K2, ORC2, OSBPL10, OSBPL1A, OSBPL6, OSBPL8, OTOG, OTOGL, OTUD1, OTULIN, OXCT1, OXR1, OXSR1, P3H2, PABPC4L, PABPN1L, PACRG, PACRGL, PACS2, PADI1, PADI2, PADI6, PALD1, PALM2AKAP2, PAM, PAOX, PAPPA2, PARD3, PARD3B, PARN, PARP15, PARP3, PARP4, PARP8, PARVA, PATJ, PBK, PBX3, PBX4, PBXIP1, PCDH15, PCDH9, PCDHGA1, PCGF5, PCLAF, PCLO, PCMT1, PCNT, PCNX2, PCOLCE2, PCSK6, PCTP, PDCD10, PDE10A, PDE11A, PDE1B, PDE1C, PDE3A, PDE4B, PDE4D, PDE6A, PDE6B, PDE6C, PDE7A, PDGFB, PDGFC, PDGFRA, PDGFRL, PDHA2, PDK1, PDRG1, PDXK, PDZD2, PELI2, PELP1, PEX5L, PGAP1, PGPEP1L, PHACTR1, PHACTR3, PHF14, PHLPP1, PI15, PI3, PIAS3, PID1, PIEZO2, PIGQ, PIK3C2G, PIKFYVE, PILRB, PIP4K2A, PKD1L1, PKHD1, PKHD1L1, PKIA, PKIG, PKN2, PKNOX2, PKP1, PLA2G4D, PLA2G6, PLAAT5, PLAC8L1, PLBD2, PLCB1, PLCE1, PLCG2, PLCH1, PLCL2, PLD5, PLEKHA6, PLEKHB2, PLEKHF2, PLEKHG3, PLEKHH2, PLET1, PLOD3, PLSCR1, PLXDC2, PLXNA4, PMEPA1, PNKD, PNLIPRP3, POLD3, POLE2, POLN, POLQ, POM121C, POMT1, POP1, POPDC1, PPA1, PPARD, PPEF2, PPFIA1, PPFIBP1, PPM1H, PPM1L, PPP1R3A, PPP2R5C, PPP4R1, PRAMEF12, PRDM11, PRDM16, PRDM6, PRELID2, PREX1, PREX2, PRG3, PRH1, PRKCB, PRKCD, PRKCH, PRKD1, PRKG1, PRKG2, PRKN, PRMT2, PRMT9, PRNP, PRORP, PRPF40B, PRPF6, PRPF8, PRR16, PRR5L, PRR9, PRRC1, PRRC2B, PRSS2, PRSS21, PRSS41, PRSS8, PSD3, PSD4, PSG3, PSG8, PSIP1, PSMA5, PSMA7, PSMA8, PSMG4, PSPC1, PTCHD4, PTGES2, PTGS1, PTH2R, PTPN13, PTPN14, PTPRB, PTPRD, PTPRG, PTPRK, PTPRM, PTPRN2, PTPRO, PTPRR, PTPRT, PXDNL, PXK, QKI, RAB27A, RAB28, RAB31, RAB36, RAB38, RAB3B, RAB40B, RAB7B, RAD51B, RAF1, RAI1, RAI14, RALGAPB, RALYL, RAMP3, RAN, RANBP2, RAP1GDS1, RAPGEF2, RAPGEF4, RARB, RASAL1, RASGEF1B, RASSF2, RBBP4, RBFOX1, RBFOX2, RBFOX3, RBM25, RBM27, RBMS3, RCAN2, RCN3, RCVRN, REC114, RFX2, RFX6, RFX8, RGL1, RGS17, RGS20, RGS3, RGS5, RGS7, RGSL1, RHOBTB2, RILP, RILPL1, RIMBP2, RIMKLB, RIMOC1, RIMS1, RIPPLY2, RNF121, RNF135, RNF14, RNF150, RNF152, RNF6, RNGTT, ROBO1, ROBO2, ROCK1, ROR1, RORA, RORB, RP1, RPA3, RPF1, RPL26L1, RPL39L, RPN2, RPS6KA2, RPS6KC1, RPTOR, RSKR, RSPH9, RSRC1, RSU1, RTCA, RTKN2, RTN1, RTN4RL1, RTTN, RUBCN, RUNX1T1, RUNX2, RXFP1, RYR2, RYR3, S100A3, S100A4, SAAL1, SACK1A, SACM1L, SACS, SAFB, SAMD12, SAMD13, SAMD15, SAMD3, SAMD4B, SAMD5, SAR1A, SASS6, SATB1, SBSPON, SCFD1, SCFD2, SCG3, SCGB2A1, SCGB2A2, SCML4, SCN2B, SCN4A, SCN7A, SCNN1G, SCRIB, SCYL2, SDF4, SDHA, SDK1, SDS, SEC14L6, SEC24B, SEC24D, SELENOF, SELENOP, SELP, SEM1, SEMA5A, SENP7, SEPHS1, SEPTIN1, SEPTIN9, SERPINB10, SERPINB7, SERPINB8, SETD5, SEZ6L, SFMBT2, SGCD, SGCZ, SGPL1, SGSM1, SH2D4A, SH3D19, SH3GLB1, SH3PXD2B, SH3RF2, SHANK2, SHC3, SHISA9, SHOC1, SIAH1, SIK2, SIL1, SIRPA, SKAP1, SKAP2, SKIL, SLC14A2, SLC15A5, SLC16A7, SLC17A5, SLC1A6, SLC22A13, SLC22A14, SLC22A2, SLC22A24, SLC22A25, SLC22A9, SLC23A2, SLC24A2, SLC24A3, SLC24A4, SLC25A19, SLC25A21, SLC25A25, SLC25A40, SLC25A48, SLC26A11, SLC26A7, SLC27A2, SLC28A2, SLC30A7, SLC30A9, SLC35D2, SLC35F1, SLC35F3, SLC35G1, SLC35G2, SLC38A9, SLC39A11, SLC43A2, SLC44A1, SLC44A5, SLC4A10, SLC5A1, SLC6A3, SLC71A1, SLC7A1, SLC7A11, SLC7A5, SLC8A1, SLC8B1, SLC9A1, SLC9A9, SLC9C1, SLC9C2, SLC9D1, SLCO1A2, SLIT1, SLK, SLX4IP, SMARCA4, SMARCB1, SMC2, SMCO2, SMG7, SMIM7, SMOC1, SMPD1, SMPD3, SNAPC3, SNTG1, SNTG2, SNX24, SNX30, SNX31, SNX9, SOAT2, SORCS1, SORCS2, SORCS3, SORT1, SOS1, SOWAHB, SOX5, SP110, SPAG16, SPART, SPATA13, SPATA16, SPATA17, SPATC1L, SPATS2, SPCS3, SPEG, SPESP1, SPINK5, SPMIP4, SPMIP7, SPNS3, SPON1, SPTB, SPTLC2, SPTLC3, SRFBP1, SRGAP3, SRL, SRRM3, SS18L1, SSBP1, SSX2IP, ST18, ST6GALNAC3, ST8SIA1, STAC, STAG1, STARD13, STK32B, STK32C, STPG2, STRIP2, STX18, STX1B, STX2, STX3, STX4, STX8, STYK1, SUCLG1, SUGCT, SUGT1, SULF1, SULT1C2, SULT2B1, SUMF1, SUPT20H, SUZ12, SV2B, SV2C, SVIL, SVOP, SWAP70, SWT1, SYCE1, SYK, SYN3, SYNC, SYNGR1, SYNPO2, SYPL2, SYT1, SYT16, SYT9, TACC1, TACC2, TACR1, TACR2, TACR3, TAF3, TAFA1, TAFA2, TAFA4, TAFA5, TANC2, TANGO6, TAOK3, TARBP1, TASP1, TBC1D22A, TBC1D5, TBXA2R, TCAIM, TCEA2, TCF24, TCF7, TCF7L2, TCP11, TCTN2, TDRD9, TEAD4, TEC, TECRL, TECTA, TEKT1, TENM2, TENM3, TENM4, TEX2, TF, TFDP2, TGM3, THADA, THRAP3, THSD4, THSD7B, TIAM2, TIGIT, TIMELESS, TIMP2, TJP3, TLK1, TLL1, TLR5, TMBIM6, TMC1, TMC2, TMCO5A, TMED2, TMEFF2, TMEM108, TMEM117, TMEM131L, TMEM132B, TMEM132C, TMEM144, TMEM150C, TMEM163, TMEM170B, TMEM177, TMEM178B, TMEM192, TMEM212, TMEM230, TMEM232, TMEM266, TMEM33, TMEM38B, TMEM40, TMEM44, TMEM51, TMEM65, TMEM94, TMPRSS7, TMTC2, TMTC3, TMTC4, TNFAIP8, TNFSF4, TNIK, TNR, TNS1, TOP1MT, TOPAZ1, TOX2, TPD52, TPK1, TPRG1, TPTE2, TRABD2A, TRAK1, TRANK1, TRAPPC9, TRAT1, TRDN, TREML4, TRERF1, TRHDE, TRIM2, TRIM5, TRIM58, TRIP4, TRMO, TRMT11, TRMT13, TRPC6, TRPC7, TRPM2, TRPV5, TRPV6, TRUB1, TSEN2, TSLIG1, TSPAN15, TSPAN9, TTC12, TTC28, TTC39B, TTC6, TTC7A, TTLL11, TTLL4, TTYH2, TUBB8, TUBGCP2, TULP4, TUNAR, TUSC3, TVP23A, TXNL1, TYSND1, TYW1B, UACA, UBA52, UBASH3B, UBE2I, UBE2W, UFM1, UGT2B4, ULK2, ULK4, UMAD1, UNC13A, UNC13C, UNC5D, UNC80, USH2A, USP12, USP20, USP25, USP3, USP32, UST, UVRAG, UXS1, VAPB, VAT1L, VAV1, VAV2, VEGFC, VGLL3, VHL, VIPAS39, VLDLR, VPS13A, VPS13B, VPS13C, VPS37C, VPS41, VPS4A, VPS54, VPS8, VRK1, VSNL1, VSTM2A, VSTM2L, VWA3B, VWF, VXN, WARS1, WDPCP, WDR11, WDR49, WDR7, WDR70, WDR74, WDR75, WDR89, WFDC8, WFS1, WHRN, WNT5B, WSCD2, WT1, WWOX, XCR1, XIRP2, XKR6, XKR7, XNDC1N, XRN2, XYLT1, YEATS2, ZBED4, ZBTB20, ZBTB7C, ZBTB8A, ZC3HAV1, ZC3HC1, ZEB1, ZFAND3, ZFHX3, ZFP90, ZFYVE26, ZMYM5, ZMYND11, ZNF211, ZNF254, ZNF26, ZNF264, ZNF268, ZNF28, ZNF282, ZNF320, ZNF333, ZNF345, ZNF347, ZNF354B, ZNF367, ZNF385B, ZNF385D, ZNF391, ZNF398, ZNF407, ZNF419, ZNF425, ZNF426, ZNF438, ZNF439, ZNF48, ZNF532, ZNF534, ZNF536, ZNF559, ZNF568, ZNF57, ZNF613, ZNF626, ZNF653, ZNF670, ZNF69, ZNF700, ZNF704, ZNF714, ZNF728, ZNF730, ZNF763, ZNF772, ZNF773, ZNF780A, ZNF786, ZNF804A, ZNF831, ZNF84, ZNF841, ZNF844, ZNF85, ZPBP, ZPLD1, ZSWIM5
